Paper: PMC11755635
Source: Rummagene, which extracts columns of genes from supplementary tables. Genes are given as human symbols even where the study used another organism, and not in the table's order.

Column: IJNS-11-00001.nxml-Table_A1-AssociatedGene
Genes (100): ABCD1, ACADM, ACADVL, ACAT1, ADA, AGL, AGXT, AHCY, AKR1D1, AKT2, ALDH7A1, ALDOB, AMN, APOC2, APOE, ARG1, ARSA, ASL, ASS1, ATP7B, BAAT, BCKDHA, BCKDHB, BCKDK, BTD, CA5A, CAD, CBS, CPS1, CPT1A, CPT2, CTNS, CTPS1, CYP27A1, DBT, DNAJC12, ETFA, ETFB, ETFDH, FAH, FBP1, FOLR1, G6PC1, GALK1, GALT, GAMT, GATM, GBA1, GCDH, GCH1, GCK, GLUD1, GPIHBP1, GYS2, HADHA, HJV, HLCS, HMGCL, HMGCS2, HSD3B7, IDUA, IVD, LPL, MCCC1, MCCC2, MCEE, MMAA, MMACHC, MMADHC, MMUT, NAGS, OAT, OTC, OXCT1, PAH, PCBD1, PCCA, PCCB, PGM1, PNP, PTS, QDPR, SI, SLC19A3, SLC22A5, SLC25A15, SLC25A20, SLC2A1, SLC2A2, SLC37A4, SLC40A1, SLC46A1, SLC52A2, SLC52A3, SLC5A1, TAT, TCN2, TH, TPK1, TTPA

Column: IJNS-11-00001.nxml-Table_A3-Associated_Gene_s
Genes (10): AKT2, ARSA, CPT2, CTNS, CTPS1, HJV, PNP, SLC25A19, SLC25A20, TH

Column: IJNS-11-00001.nxml-Table_1-Associated_Gene_s
Genes (14): ABCD1, ACADM, ACADVL, BTD, CPT1A, FAH, GALK1, GALT, GCDH, HLCS, HMGCL, IDUA, IVD, PAH
